Paper: PMC3401274
Gene lists read by software from the paper's tables and supplementary files (Rummagene). Names were converted to human gene symbols, whatever the organism studied; row order is not kept.

Column: v1.xml-Table_I-Serum_Analyte_pg_ml
Genes (15): IL13 CALCA IL6 IL5 IL15 IL4 IL17A IL2 IL7 IL10 VEGFA CCL11 LIF CXCL10 IL3
